Gene lists read by software from the paper's tables and supplementary files (Rummagene). Names were converted to human gene symbols, whatever the organism studied; row order is not kept.

Genes (5): CCR1, CCR2, CCR7, CXCR4, CXCR5
Column: jem2042705.nxml--Receptor
Caption: inhibitor PTx (for review see reference 17) and our own experiments using Gαi2-deficient cells (**Table II**)  Signaling requirements for chemotaxisCCR1CCR2CCR7CXCR1/2CXCR4CXCR5mFPR1mFPR2

Paper: PMC2118484
